Paper: PMC3960214
Source: Rummagene, which extracts columns of genes from supplementary tables. Genes are given as human symbols even where the study used another organism, and not in the table's order.

Column: pone.0092127.s010.xlsx-Sheet1-Supplemental_Table_6_List_of_genes_within_the_10_Mb_region_of_homozygosity
Caption: approximately 44 genes in the 10 Mb region of homozygosity surrounding the mutant gene (**Table S6**)  List of genes within the ∼10 Mb region of homozygosity. (XLSX)  Click here for additional data file
Genes (43): ADAMTS12 AGXT2 AMACR BRIX1 C1QTNF3 C5orf22 CAPSL CDH10 CDH6 CPLANE1 DNAJC21 DROSHA EGFLAM FYB1 GDNF GOLPH3 IL7R LIFR LMBRD2 MTMR12 NADK2 NIPBL NPR3 NUP155 OSMR PDZD2 PRLR RAD1 RAI14 RANBP3L RICTOR RXFP3 SKP2 SLC1A3 SLC45A2 SPEF2 SUB1 TARS1 TTC23L UGT3A1 UGT3A2 WDR70 ZFR
